Paper: PMC12254038
Source: Rummagene, which extracts columns of genes from supplementary tables. Genes are given as human symbols even where the study used another organism, and not in the table's order.

Column: 41397_2025_Article_378.nxml-Table_1-Gene
Genes (23): ABCG2 CACNA1S CFTR CYP2B6 CYP2C19 CYP2C9 CYP2D6 CYP3A4 CYP3A5 CYP4F2 DPYD G6PD HLA-A HLA-B NUDT15 RARG RYR1 SLC28A3 SLCO1B1 TPMT UGT1A1 UGT1A6 VKORC1
